Gene lists read by software from the paper's tables and supplementary files (Rummagene). Names were converted to human gene symbols, whatever the organism studied; row order is not kept.

Genes (6): HIF1A, EPO, PHLDA2, VEGFA, LEP, DHCR24
Column: pone.0221972.s002.docx-1-Gene
Caption: methylation for each of the six genes (Table 3) after assessing the correlation coefficients (**S2 Table**)  Spearman’s rho correlation coefficients between individual CpGs within EPO, HIF1A, VEGFA, LEP, PHLDA2 and DHCR24.* Correlation is significant at the .05 level (2-tailed). ** Correlation is significant at the .01 level (2-tailed).(DOCX)  Click here for additional data file

Paper: PMC6716778
